Source: Rummagene, which extracts columns of genes from supplementary tables. Genes are given as human symbols even where the study used another organism, and not in the table's order.

Genes (18): HPCAL1, PRELID2, SOX13, ZMYND11, SSH1, AFAP1, SRF, HINFP, AP1G1, TBCE, HMGCR, PCCA, SNTB2, CCNY, IST1, NEK7, MITD1, GIGYF2
Column: fgene-11-00530.nxml--Gene_symbol
Caption: bar graph (Figures 2A–D). The top ten upregulated and downregulated circRNAs are listed in **Table 1**  Top ten upregulated and downregulated circRNAsAC004922.1SSH1AP1G1SNTB2HMGCRCDR1HINFPSOX13GIGYF2HPCAL1TBCECCNYPCCANEK7PRELID2AFAP1IST1SRFMITD1ZMYND11

Paper: PMC7272660
